Source: Rummagene, which extracts columns of genes from supplementary tables. Genes are given as human symbols even where the study used another organism, and not in the table's order.

Genes (5): PTCH1, PIK3CA, PTEN, FBXW7, TP53
Column: fonc-11-616209.nxml--Gene
Caption: Six of these 38 patients (15.8%) had tumor-specific mutations in their post-surgical plasma (ctDNA+). **Table 2**  Tumor-specific variants of post-surgical plasma cfDNAFBXW7PTENTP53:p.R273HPDGFRA:p.?PTCH1TP53PIK3CA

Genes (9): ALK, AR, ABL1, CDK4, CDH1, APC, AKT1, BRAF, ATM
Column: DataSheet_1.xlsx-Table_S2-Table_S2_Gene_list_of_mutation_detectable_by_Accu-Act_Panel
Caption: median value of the maximum tumor diameter was 3.5 cm (range, 0.9–9 cm) ( **Supplementary Table S1**)  Click here for additional data file

Genes (9): CTNNB1, EGFR, CSF1R, CDK6, DNMT3A, ERBB4, ERBB2, CDKN2A, DDR2
Column: DataSheet_1.xlsx-Table_S2-Unnamed_1
Caption: median value of the maximum tumor diameter was 3.5 cm (range, 0.9–9 cm) ( **Supplementary Table S1**)  Click here for additional data file

Genes (9): FGFR1, FBXW7, FGFR3, FLT3, FOXL2, FGFR2, GNAQ, GNA11, EZH2
Column: DataSheet_1.xlsx-Table_S2-Unnamed_2
Caption: median value of the maximum tumor diameter was 3.5 cm (range, 0.9–9 cm) ( **Supplementary Table S1**)  Click here for additional data file

Genes (9): JAK2, HRAS, IDH2, HNF1A, KDR, GNAS, JAK3, KIT, IDH1
Column: DataSheet_1.xlsx-Table_S2-Unnamed_3
Caption: median value of the maximum tumor diameter was 3.5 cm (range, 0.9–9 cm) ( **Supplementary Table S1**)  Click here for additional data file

Genes (9): NPM1, NOTCH1, MSH6, MLH1, KRAS, MPL, MAP2K1, NRAS, MET
Column: DataSheet_1.xlsx-Table_S2-Unnamed_4
Caption: median value of the maximum tumor diameter was 3.5 cm (range, 0.9–9 cm) ( **Supplementary Table S1**)  Click here for additional data file

Genes (9): ROS1, RB1, PDGFRA, RET, PTCH1, PTEN, PTPN11, PIK3CA, STK11
Column: DataSheet_1.xlsx-Table_S2-Unnamed_5
Caption: median value of the maximum tumor diameter was 3.5 cm (range, 0.9–9 cm) ( **Supplementary Table S1**)  Click here for additional data file

Genes (6): SMO, TSC1, TERT, TP53, SRC, SMAD4
Column: DataSheet_1.xlsx-Table_S2-Unnamed_6
Caption: median value of the maximum tumor diameter was 3.5 cm (range, 0.9–9 cm) ( **Supplementary Table S1**)  Click here for additional data file

Genes (16): ALK, TERT, SMAD4, CDKN2A, PDGFRA, FBXW7, ATM, MET, PTEN, PTCH1, RB1, PIK3CA, ROS1, RET, EGFR, TP53
Column: DataSheet_1.xlsx-Table_S3-Unnamed_3
Caption: median value of the maximum tumor diameter was 3.5 cm (range, 0.9–9 cm) ( **Supplementary Table S1**)  Click here for additional data file

Genes (43): ERBB2, GNAQ, SMAD4, FGFR2, TERT, RET, PTCH1, KIT, KDR, FLT3, CTNNB1, FGFR3, EGFR, ROS1, AKT1, PIK3CA, NRAS, IDH1, CDKN2A, ERBB4, MAP2K1, PTEN, PDGFRA, ALK, ATM, SMARCB1, CDH1, RB1, JAK2, DNMT3A, CDK4, MSH6, MET, IDH2, FGFR1, KRAS, HNF1A, AR, FBXW7, CDK6, TP53, GNAS, BRAF
Column: DataSheet_1.xlsx-Table_S6-Unnamed_6
Caption: median value of the maximum tumor diameter was 3.5 cm (range, 0.9–9 cm) ( **Supplementary Table S1**)  Click here for additional data file

Paper: PMC8173109
